Paper: PMC12537171
Gene lists read by software from the paper's tables and supplementary files (Rummagene). Names were converted to human gene symbols, whatever the organism studied; row order is not kept.

Column: medi-104-e44916-s001.xls-Table_S4-Table_S4_Positive_results_of_forward_mendelian_randomization_analysis_between_91_inflammatory_proteins_and_OM_snp_p_1_10_⁵
Genes (11): ADA CCL11 CCL13 IL10RB IL18R1 IL22RA1 IL5 LIFR LTA TNFRSF11B TSLP

Column: medi-104-e44916-s001.xls-Table_S7-Unnamed_1
Genes (91): ADA ARTN AXIN1 CASP8 CCL11 CCL13 CCL19 CCL2 CCL20 CCL23 CCL25 CCL28 CCL3 CCL4 CCL7 CCL8 CD244 CD274 CD40 CD5 CD6 CDCP1 CSF1 CST5 CX3CL1 CXCL1 CXCL10 CXCL11 CXCL5 CXCL6 CXCL8 CXCL9 DNER EIF4EBP1 FGF19 FGF21 FGF23 FGF5 FLT3LG GDNF HGF IFNG IL10 IL10RA IL10RB IL12B IL13 IL15RA IL17A IL17C IL18 IL18R1 IL1A IL2 IL20 IL20RA IL22RA1 IL24 IL2RB IL33 IL4 IL5 IL6 IL7 KITLG LIF LIFR LTA MMP1 MMP10 NGF NRTN NTF3 OSM PLAU S100A12 SIRT2 SLAMF1 STAMBP SULT1A1 TGFA TGFB1 TNF TNFRSF11B TNFRSF9 TNFSF10 TNFSF11 TNFSF12 TNFSF14 TSLP VEGFA

Column: medi-104-e44916-s001.xls-Table_S8-Table_S8_Results_of_reverse_mendelian_randomization_analysis_between_91_inflammatory_proteins_and_OM_snp_p_1_10_⁵
Genes (14): CCL19 CX3CL1 CXCL1 CXCL5 CXCL6 FLT3LG IL10 IL10RB IL15RA IL18R1 IL20 IL2RB NGF NRTN
